Paper: PMC11137263
Source: Rummagene, which extracts columns of genes from supplementary tables. Genes are given as human symbols even where the study used another organism, and not in the table's order.

Column: fmicb-15-1394510.nxml-Table_1-Host_proteins
Genes (9): CYBB, DPF2, NDRG1, NMI, PTPN11, RUNX1, SOCS1, SPHK2, ZC3H12A
